Paper: PMC10874396
Source: Rummagene, which extracts columns of genes from supplementary tables. Genes are given as human symbols even where the study used another organism, and not in the table's order.

Column: 41467_2024_45765_MOESM8_ESM.xlsx-Data_6-Unnamed_3
Genes (1814): AACS, AARS1, AARS2, AASS, AATF, ABCB10, ABCB7, ABCD3, ABCE1, ABCF1, ABCF2, ABCF3, ABL2, ABR, ACACA, ACAD11, ACADM, ACAP2, ACBD3, ACIN1, ACLY, ACO1, ACO2, ACOT7, ACSL1, ACSL3, ACSL4, ACSS1, ACSS2, ACSS3, ACTN1, ACTN4, ADAM15, ADAMTS1, ADAR, ADD1, ADD2, ADD3, ADNP, ADNP2, AFDN, AFF4, AFG2A, AFG2B, AFG3L2, AGAP3, AGL, AGPS, AGRN, AGTRAP, AHCTF1, AHNAK, AIFM1, AIP, AKAP1, AKAP12, AKAP17A, AKAP8, AKAP8L, ALDH16A1, ALDH18A1, ALDH2, ALDOA, ALG1, ALG3, ALG6, AMBRA1, AMOT, AMPD2, ANAPC1, ANAPC2, ANAPC4, ANAPC5, ANK2, ANK3, ANKFY1, ANKHD1, ANKLE2, ANKRD11, ANKRD17, ANKRD28, ANKRD44, ANKRD52, ANO10, ANXA6, AP1B1, AP1G1, AP1G2, AP2A1, AP2A2, AP2B1, AP3B1, AP3D1, APAF1, APBB1, APC, APEH, APOD, APPL1, APRT, AQR, ARAF, ARAP1, ARFGEF3, ARG1, ARHGAP10, ARHGAP17, ARHGAP35, ARHGAP5, ARHGEF1, ARHGEF12, ARHGEF16, ARHGEF2, ARHGEF5, ARHGEF7, ARID1A, ARID1B, ARID2, ARID3A, ARID4B, ARL6IP5, ASCC2, ASCC3, ASMTL, ASNSD1, ASPH, ASPSCR1, ATAD3A, ATAD3B, ATAD5, ATG7, ATP12A, ATP13A1, ATP1A1, ATP1A2, ATP2A2, ATP2B1, ATP2B4, ATP2C1, ATP5F1A, ATP5F1B, ATP6V0A1, ATP6V0A2, ATP6V1A, ATP6V1H, ATR, ATRX, ATXN2, ATXN2L, AVL9, AXIN1, AZGP1, BAG3, BAZ1A, BAZ1B, BAZ2A, BCLAF1, BCR, BEND3, BICD2, BIRC6, BLM, BLTP2, BMS1, BOP1, BPTF, BRAF, BRAT1, BRD1, BRD2, BRD7, BRPF1, BRPF3, BTAF1, C1QBP, C2CD5, CAD, CALD1, CALML3, CALML5, CAMSAP1, CAMSAP3, CAND1, CAND2, CANX, CAPN1, CAPN2, CAPRIN1, CARS1, CASC3, CASK, CASP14, CAT, CBX4, CC2D1A, CCAR1, CCAR2, CCDC125, CCDC22, CCDC47, CCDC8, CCDC88A, CCDC93, CCNT1, CCNT2, CCT2, CCT3, CCT4, CCT5, CCT6A, CCT7, CCT8, CD109, CD276, CDC16, CDC27, CDC40, CDC42BPA, CDC42BPB, CDC5L, CDH2, CDK12, CDK9, CDS2, CEBPZ, CECR2, CENPB, CENPC, CEP131, CEP170, CEP78, CFL1, CHAF1A, CHAMP1, CHD1, CHD1L, CHD2, CHD4, CHD8, CHERP, CHTF18, CHUK, CIZ1, CKAP2, CKAP4, CKAP5, CKB, CLASP1, CLASP2, CLGN, CLIC1, CLINT1, CLN6, CLPTM1, CLPTM1L, CLPX, CLTC, CLTCL1, CLUH, CMTR1, CNNM3, CNNM4, CNOT1, CNOT10, CNTN3, COBL, COG1, COG4, COG7, COIL, COLGALT1, COPA, COPB1, COPB2, COPG1, COPG2, CPD, CPS1, CPSF1, CPSF2, CPSF3, CPSF6, CPSF7, CPT1A, CRNKL1, CSDE1, CSE1L, CST6, CSTA, CSTF3, CTCF, CTDP1, CTNNA1, CTNNB1, CTNNBL1, CTNND1, CTPS1, CTPS2, CTR9, CTSB, CTSD, CTSH, CTTN, CUL1, CUL2, CUL3, CUL4A, CUL4B, CUL5, CUX1, CWC22, CXXC1, CYB5R3, CYFIP1, CYFIP2, DARS1, DARS2, DBN1, DBR1, DCAF1, DCD, DCP1A, DCP1B, DDB1, DDX1, DDX10, DDX17, DDX18, DDX20, DDX21, DDX23, DDX24, DDX27, DDX31, DDX39A, DDX39B, DDX41, DDX42, DDX46, DDX5, DDX50, DDX51, DDX54, DDX55, DHCR24, DHCR7, DHTKD1, DHX15, DHX16, DHX29, DHX30, DHX33, DHX34, DHX35, DHX36, DHX37, DHX38, DHX40, DHX57, DHX8, DHX9, DIAPH1, DIAPH2, DICER1, DIDO1, DIP2B, DIS3, DKC1, DLAT, DLD, DLG1, DMAP1, DNAAF5, DNAJA1, DNAJA2, DNAJC10, DNAJC11, DNAJC13, DNAJC2, DNAJC21, DNAJC7, DNM1, DNM1L, DNM2, DNMT1, DNMT3A, DNMT3B, DNTTIP2, DOCK11, DOCK6, DOCK7, DPP3, DPP9, DPYSL2, DPYSL3, DROSHA, DSC1, DSC2, DSG1, DSG2, DSP, DTL, DUS3L, DVL2, DYNC1H1, DYNC1I2, DYNC2H1, DYRK1A, EBP, ECD, ECT2, EDC3, EDC4, EDRF1, EEF1D, EEF1G, EEF2, EEFSEC, EFR3A, EFR3B, EFTUD2, EGFR, EHHADH, EHMT1, EHMT2, EIF2AK2, EIF2AK4, EIF2B5, EIF2D, EIF2S3, EIF2S3B, EIF3A, EIF3B, EIF3D, EIF3F, EIF3L, EIF4A1, EIF4A3, EIF4B, EIF4G1, EIF4G2, EIF4G3, EIF5B, ELAC2, ELAVL1, ELL, ELMO2, ELOA, ELP1, ELP2, EMC1, EML1, EML4, ENAH, ENO1, EP400, EPB41, EPB41L2, EPB41L3, EPC1, EPC2, EPHA2, EPN1, EPPK1, EPRS1, EPS8, ERAL1, ERAP1, ERBIN, ERCC2, ERCC3, ERCC4, ERCC6, ERCC6L, ERMP1, ESF1, ESRP2, ESYT1, ESYT2, ETFA, ETFB, EWSR1, EXD2, EXOC1, EXOC2, EXOC3, EXOC4, EXOC5, EXOC6, EXOC8, EXOSC10, EZH1, EZH2, EZR, FABP5, FAF1, FAM120A, FAM120B, FAM169A, FAM91A1, FANCD2, FANCI, FARP1, FARSB, FASN, FASTKD1, FASTKD2, FASTKD5, FBL, FBN2, FBRS, FBXO7, FERMT2, FHL1, FHOD1, FIG4, FIP1L1, FKBP10, FKBP15, FKBP4, FKBP8, FLCN, FLII, FLNA, FLNB, FLNC, FMR1, FNDC3A, FOCAD, FOXK1, FOXK2, FTH1, FTL, FTSJ3, FUBP1, FUBP3, FXR1, FXR2, FYCO1, G3BP1, G6PC3, GAA, GAK, GALNT1, GALNT7, GANAB, GAPDH, GAPVD1, GART, GATAD2A, GATAD2B, GBF1, GCFC2, GCN1, GEMIN4, GEMIN5, GFM1, GFM2, GFPT1, GGT7, GIGYF2, GIT1, GLDC, GLE1, GLG1, GM2A, GMPS, GNE, GNL1, GNL2, GNL3, GNL3L, GNPAT, GOLGA2, GOLGA3, GOLGB1, GPAM, GPATCH8, GPD2, GPHN, GPR180, GPRASP2, GPSM1, GPSM2, GRAMD1A, GSDMA, GSPT1, GSPT2, GSTCD, GTF2F1, GTF2I, GTF3C1, GTF3C2, GTF3C3, GTF3C4, GTPBP1, GTPBP4, GUF1, GUSB, GYS1, H1-2, H4C1, HACD2, HACD3, HADHA, HBS1L, HCFC1, HDLBP, HEATR1, HEATR3, HEATR6, HECTD1, HECTD3, HELLS, HELZ, HERC5, HGS, HIC2, HIP1, HIRA, HK1, HK2, HLCS, HLTF, HM13, HNRNPA0, HNRNPA2B1, HNRNPA3, HNRNPD, HNRNPF, HNRNPH1, HNRNPK, HNRNPL, HNRNPM, HNRNPR, HNRNPU, HNRNPUL1, HOOK1, HP1BP3, HPS6, HSD17B10, HSD17B4, HSP90AA1, HSP90AB1, HSP90B1, HSPA12A, HSPA2, HSPA4, HSPA4L, HSPA5, HSPA8, HSPA9, HSPB1, HSPD1, HSPG2, HSPH1, HTATSF1, HTT, HUWE1, HYOU1, IARS1, IARS2, ICAM5, IDE, IDH2, IDH3B, IFT122, IGF1R, IGF2BP1, IGF2BP2, IGF2BP3, IGF2R, IGHMBP2, IK, ILF3, IMMT, IMPA2, IMPDH2, INF2, INPP5B, INPP5F, INPPL1, INSR, INTS1, INTS10, INTS13, INTS3, INTS4, INTS5, INTS7, INTS8, INTS9, IPO11, IPO4, IPO5, IPO7, IPO8, IPO9, IQGAP1, IQGAP2, IQGAP3, IQSEC1, IRAK1, IRF2BP1, IRF2BP2, IRS2, IRS4, ITCH, ITGAV, ITGB1, ITPR1, ITPR3, JAK1, JPH1, JUP, KANSL3, KARS1, KAT5, KAT7, KATNB1, KDM1A, KDM2A, KDM3A, KDM3B, KDM5A, KDM5B, KHDRBS1, KHSRP, KIAA1671, KIAA2013, KIDINS220, KIF11, KIF13B, KIF15, KIF1A, KIF20A, KIF20B, KIF21A, KIF22, KIF23, KIF2A, KIF2C, KIF3B, KIF5B, KIF5C, KIF7, KIFAP3, KIFBP, KLC1, KLC2, KLHL11, KMT2A, KNTC1, KPNA1, KPNA2, KPNA3, KPNA4, KPNB1, KPRP, KRI1, KRT18, KRT19, KTN1, L3MBTL2, L3MBTL3, LAMA5, LAMC1, LAMP1, LAMP2, LARP1, LARP4, LARP4B, LARP7, LARS1, LARS2, LAS1L, LBR, LCLAT1, LCN2, LDHA, LDHB, LDLR, LEMD3, LENG8, LEO1, LETM1, LGALS3BP, LGALS7, LIG1, LIG3, LIG4, LIMA1, LLGL1, LMAN1, LMNA, LMNB1, LMNB2, LMO7, LNPEP, LONP1, LONP2, LRBA, LRCH2, LRCH3, LRCH4, LRPPRC, LRRC40, LRRC47, LRRC59, LRWD1, LSG1, LSS, LTA4H, LTN1, LUC7L2, LUC7L3, LUZP1, MACF1, MAD1L1, MAGED1, MAGED2, MAGT1, MALT1, MAN1A2, MAN1B1, MAN2A1, MAP1B, MAP1S, MAP3K4, MAP4, MAP4K4, MAP4K5, MAP7, MAP7D1, MARCKS, MARK2, MARK3, MAT2A, MATR3, MAVS, MBD1, MBOAT7, MBTD1, MBTPS2, MCAM, MCCC1, MCCC2, MCM2, MCM3, MCM3AP, MCM4, MCM5, MCM6, MCM7, MCMBP, MDC1, MDH2, MDN1, MED1, MED14, MED16, MED17, MED23, MED24, MED25, MEN1, MEPCE, METTL13, METTL16, METTL3, MFAP1, MFN1, MFN2, MGA, MIA3, MICAL3, MID1, MINK1, MIOS, MIPEP, MKI67, MLEC, MLH1, MLLT1, MMS19, MMUT, MOGS, MON1A, MON2, MORC2, MORC3, MOV10, MPDU1, MPHOSPH10, MPHOSPH8, MPRIP, MRE11, MSH2, MSH3, MSH6, MSN, MTA1, MTA2, MTDH, MTF2, MTHFD1, MTHFD1L, MTIF2, MTMR2, MTO1, MTOR, MTR, MTRES1, MTREX, MYBBP1A, MYCBP2, MYH10, MYH14, MYH4, MYH9, MYO18A, MYO19, MYO1B, MYO1C, MYO1D, MYO1E, MYO1G, MYO3A, MYO6, NAA15, NAA25, NACA, NADSYN1, NASP, NAT10, NBAS, NBN, NCAPD2, NCAPD3, NCAPG, NCAPG2, NCAPH, NCBP1, NCBP3, NCCRP1, NCDN, NCKAP1, NCSTN, NDC1, NDUFS1, NEDD1, NEDD4L, NEK9, NEMF, NES, NET1, NEURL4, NF1, NFXL1, NGLY1, NHLRC2, NIPBL, NISCH, NKRF, NLN, NLRX1, NNT, NOA1, NOC2L, NOC3L, NOL10, NOL11, NOL6, NOL8, NOL9, NOLC1, NOM1, NOMO1, NONO, NOP14, NOP2, NOP56, NOP58, NOTCH2, NPC1, NPC2, NPEPPS, NPLOC4, NPM1, NR3C1, NRDC, NRDE2, NSD2, NSF, NSUN2, NT5DC2, NUB1, NUCLEOLIN, NUDC, NUFIP2, NUMA1, NUP107, NUP133, NUP153, NUP155, NUP160, NUP188, NUP205, NUP210, NUP214, NUP85, NUP88, NUP93, NUP98, NVL, NXF1, OAS3, OAT, OBI1, OBSL1, OCRL, OGA, OGDH, OGFR, OGT, OPA1, ORC1, ORC2, ORC3, OSBP, OSBPL10, OSBPL11, OSBPL3, OSBPL8, OSBPL9, OTUD4, P3H1, P4HB, PABPC4, PACS1, PAF1, PAICS, PALD1, PALLD, PALS1, PAN2, PANK4, PAPSS1, PARD3, PARG, PARL, PARN, PARP1, PATL1, PAXBP1, PAXIP1, PBRM1, PC, PCBP1, PCBP2, PCCA, PCF11, PCK2, PCM1, PCNA, PDCD11, PDCD6IP, PDE12, PDIA3, PDIA4, PDIA6, PDLIM5, PDPR, PDS5A, PDS5B, PDXDC1, PDZD8, PEBP1, PELP1, PES1, PFAS, PFKL, PFKM, PFKP, PGK1, PGM2, PHB1, PHB2, PHF14, PHF2, PHF3, PHF8, PHGDH, PHIP, PHKA1, PHKA2, PHKB, PI4KA, PI4KB, PIAS1, PICALM, PIK3AP1, PIK3C2A, PIK3C3, PIK3R1, PIK3R4, PIP, PITRM1, PKM, PKN1, PKN2, PKP1, PKP2, PLAA, PLCD3, PLCG1, PLCG2, PLEC, PLEKHA5, PLEKHM2, PLOD1, PLOD2, PLOD3, PLS1, PLS3, PLXNB2, PML, PMPCB, PMS1, PNN, PNPLA6, PNPT1, POF1B, POGZ, POLA1, POLA2, POLD1, POLD3, POLE, POLG, POLR1A, POLR1B, POLR1G, POLR2A, POLR2B, POLR3A, POLR3B, POLR3E, POLRMT, POM121, POP1, POR, PPFIA1, PPFIA3, PPIL4, PPM1G, PPP1R10, PPP1R12A, PPP4R3A, PPP4R3B, PPP6R1, PPP6R3, PRC1, PRDX1, PRDX2, PRDX6, PREP, PREPL, PRKCA, PRKCD, PRKCI, PRKCSH, PRKD2, PRKDC, PRKG1, PRMT1, PRMT5, PRMT7, PRMT9, PROS1, PRP4K, PRPF3, PRPF39, PRPF40A, PRPF6, PRPF8, PRRC2A, PRRC2B, PRRC2C, PSEN2, PSIP1, PSMA6, PSMD1, PSMD2, PSMD3, PSME4, PSPC1, PTBP1, PTCD3, PTDSS2, PTGFRN, PTMA, PTPN1, PTPN13, PTPN23, PTPRF, PUM1, PUM3, PUS7, PWP2, PXDN, PYCR1, PYCR2, PYGB, PYGL, QRICH1, QSOX2, RAB11FIP5, RAB3GAP1, RAB3GAP2, RABGAP1, RABGAP1L, RABL6, RACK1, RAD18, RAD21, RAD50, RAD54L2, RADX, RAF1, RAI1, RAI14, RALGAPB, RAN, RANBP10, RANBP2, RANBP3, RANBP6, RANBP9, RANGAP1, RARS1, RASA2, RAVER1, RAVER2, RBBP4, RBBP6, RBM10, RBM12, RBM12B, RBM14, RBM15, RBM15B, RBM19, RBM25, RBM26, RBM27, RBM28, RBM33, RBM39, RBM47, RBM5, RBM6, RCC2, RDX, RECQL, RER1, RFC1, RFTN1, RFX1, RHOT1, RHOT2, RICTOR, RIF1, RINT1, RIOK1, RIOK2, RIOX1, RIPK1, RLF, RMP64, RNF20, RNF40, RNGTT, RNPEP, ROCK1, ROCK2, RPA1, RPAP1, RPL11, RPL12, RPL13, RPL14, RPL15, RPL18, RPL18A, RPL19, RPL22, RPL24, RPL27, RPL27A, RPL3, RPL4, RPL5, RPL6, RPL7, RPL7A, RPL8, RPLP2, RPN1, RPN2, RPRD2, RPS11, RPS14, RPS15A, RPS2, RPS23, RPS3, RPS3A, RPS6, RPS6KA1, RPS6KA3, RPS6KA5, RPS8, RPS9, RPSA, RPTOR, RRBP1, RRM1, RRN3, RRP1, RRP12, RRP1B, RSF1, RSL1D1, RTCB, RTF1, RTN3, RTN4, RUFY1, RUFY3, RUVBL1, RUVBL2, S100A14, S100A8, S100A9, SACK1H, SACM1L, SACS, SAFB, SAFB2, SAMHD1, SART1, SART3, SATB1, SATB2, SBF1, SBSN, SCAF1, SCAF11, SCAF4, SCAF8, SCAMP3, SCAP, SCARB2, SCFD1, SCFD2, SCML2, SCRIB, SCYL1, SCYL2, SDAD1, SDE2, SDHA, SEC16A, SEC23A, SEC23B, SEC23IP, SEC24A, SEC24B, SEC24C, SEC24D, SEC31A, SEC61A1, SEC63, SEL1L, SENP1, SERBP1, SERPINA3, SERPINB3, SERPINB4, SERPINH1, SETD2, SETDB1, SF1, SF3A1, SF3B1, SF3B2, SF3B3, SFN, SFPQ, SFSWAP, SFXN1, SGPP1, SHCBP1, SHMT2, SIN3A, SIN3B, SIRT1, SKIC2, SKIC3, SLAIN1, SLC12A2, SLC16A1, SLC17A5, SLC1A5, SLC25A11, SLC25A12, SLC25A13, SLC25A17, SLC25A3, SLC25A4, SLC25A5, SLC25A6, SLC27A3, SLC27A4, SLC33A1, SLC37A4, SLC3A2, SLC4A1AP, SLC4A7, SLC6A8, SLC7A5, SLFN11, SLK, SLMAP, SLTM, SLU7, SMARCA1, SMARCA4, SMARCA5, SMARCAD1, SMARCC1, SMARCC2, SMC1A, SMC1B, SMC2, SMC3, SMC4, SMC5, SMC6, SMCHD1, SMG1, SMG7, SMG8, SMPD4, SMURF2, SND1, SNRNP200, SNX1, SNX18, SNX2, SNX9, SOAT1, SOD1, SON, SORT1, SPAG9, SPATS2, SPCS2, SPEN, SPG7, SPRR1B, SPRR4, SPTAN1, SPTBN1, SPTBN2, SPTY2D1, SRBD1, SRCAP, SRGAP2, SRP68, SRP72, SRPK1, SRPK2, SRPRA, SRPRB, SRRM2, SRRT, SRSF4, SSB, SSRP1, STAG2, STAT1, STAT3, STIM1, STIM2, STIP1, STK11IP, STRAP, STRBP, STRIP1, STRN, STRN3, STRN4, STT3A, STT3B, SUGP1, SUGP2, SUMO1, SUN1, SUN2, SUPT16H, SUPT5H, SUPT6H, SUPV3L1, SURF4, SUZ12, SV2A, SVIL, SYMPK, SYNCRIP, SYNE2, TAB2, TAF15, TAF1C, TAF5, TAF6, TANC1, TANGO6, TAOK1, TAOK2, TARBP1, TARS1, TARS2, TARS3, TASOR, TASOR2, TATDN2, TBC1D1, TBC1D10B, TBC1D15, TBC1D23, TBC1D4, TBC1D5, TBC1D9B, TBCD, TBK1, TBKBP1, TBL3, TCAF1, TCERG1, TCF20, TCF25, TCOF1, TCP1, TECR, TELO2, TENT4B, TEX10, TFIP11, TFRC, TGFBRAP1, TGM1, THAP12, THAP4, THNSL1, THOC1, THOC2, THOC5, THOP1, THRAP3, TIMELESS, TIMM50, TJP1, TJP2, TKT, TLE3, TLK2, TLN1, TM9SF1, TM9SF3, TMEM161A, TMEM165, TMEM205, TMEM214, TMPO, TMTC3, TNIK, TNPO1, TNPO2, TNPO3, TNRC6B, TOMM70, TONSL, TOP1, TOP2A, TOP2B, TOP3A, TOP3B, TOPBP1, TOR1AIP1, TP53BP1, TPI1, TPP2, TPR, TPX2, TRAFD1, TRAP1, TRAPPC11, TRAPPC8, TRIM25, TRIM28, TRIM33, TRIM41, TRIM71, TRIO, TRIP12, TRIP13, TRMT1, TRMT10C, TRMT1L, TRMT2A, TRRAP, TSC2, TSC22D2, TSPAN6, TSR1, TTC14, TTC17, TTC21B, TTC27, TTC28, TTC7B, TTF2, TTI1, TTK, TTLL12, TUBA1C, TUBAL3, TUBB, TUBB2A, TUBB2B, TUBB4B, TUBGCP2, TUBGCP3, TUBGCP4, TUFM, TWNK, TXLNA, TXN, TXNDC5, U2AF2, U2SURP, UBA1, UBA2, UBA6, UBAP2L, UBASH3B, UBE2O, UBE3A, UBE3C, UBE4A, UBR4, UBR5, UBTF, UFL1, UGGT1, UHRF1, UHRF2, UNC45A, UPF1, UPF2, UQCRC2, URB1, URB2, URGCP, USO1, USP10, USP11, USP15, USP16, USP19, USP24, USP33, USP34, USP36, USP4, USP47, USP48, USP5, USP7, USP9X, USP9Y, UTP14A, UTP18, UTP20, UTP25, UTP3, UTP4, UTRN, VAC14, VARS1, VARS2, VAV2, VCL, VCP, VDAC1, VDAC2, VIM, VIRMA, VPS11, VPS16, VPS18, VPS35, VPS35L, VPS39, VPS41, VPS50, VPS51, VPS52, VWA8, WAC, WAPL, WASHC4, WASHC5, WBP11, WDHD1, WDR1, WDR11, WDR18, WDR24, WDR26, WDR3, WDR33, WDR36, WDR43, WDR46, WDR48, WDR6, WDR7, WDR70, WDR75, WDR91, WDTC1, WFS1, WIZ, WNK1, WNK2, WRNIP1, XAB2, XIRP2, XPNPEP1, XPO1, XPO4, XPO5, XPO6, XPO7, XPOT, XRCC1, XRCC5, XRCC6, XRN1, XRN2, YBX1, YIPF5, YIPF6, YLPM1, YTHDC1, YTHDC2, YWHAB, YWHAE, YWHAG, YWHAQ, YWHAZ, ZBTB10, ZBTB11, ZBTB33, ZC3H11A, ZC3H13, ZC3H14, ZC3H18, ZC3H7A, ZC3H7B, ZC3HAV1, ZCCHC8, ZFC3H1, ZFR, ZFYVE16, ZMPSTE24, ZMYM3, ZMYM4, ZNF217, ZNF316, ZNF318, ZNF326, ZNF384, ZNF451, ZNF512, ZNF512B, ZNF516, ZNF574, ZNF579, ZNF592, ZNF598, ZNF618, ZNF629, ZNF638, ZNF687, ZNF701, ZNF768, ZW10, ZWILCH, ZYG11B, ZYX

Column: 41467_2024_45765_MOESM9_ESM.xlsx-Data_7-Unnamed_3
Genes (329): AARS1, AARS2, ABCF1, ACACA, ACIN1, ACLY, ACO2, ADAR, ADNP, AHNAK, AKAP1, AKAP12, ALDH18A1, AMOT, ANK3, AP3B1, ATP2A2, ATP5F1A, ATP5F1B, AZGP1, BCLAF1, BLMH, CAD, CALML3, CALML5, CALR, CAND1, CANX, CASP14, CAT, CCAR1, CCAR2, CCT8, CDH2, CDS2, CHERP, CKAP4, CKAP5, CLPTM1L, CLTC, COL2A1, COPA, COPB2, CPD, CPSF1, CS, CSE1L, CSTA, CYFIP1, CYFIP2, DBN1, DCD, DDB1, DDX17, DDX21, DDX42, DDX5, DHCR7, DHX15, DHX16, DHX30, DHX9, DIS3, DLG1, DSC1, DSG1, DSG2, DSP, DYNC1H1, EEA1, EEF2, EFTUD2, EIF3A, EIF3B, EIF4G1, EMC1, EML4, ENO1, EPRS1, ESYT1, FABP5, FASN, FLNA, FLNB, FLNC, FMNL2, FTH1, FTL, GANAB, GAPDH, GART, GCN1, GGCT, GLDC, GLG1, GOLGA2, GOLGB1, GOLIM4, GOT2, GSDMA, GTF2I, H4C1, HACD3, HCFC1, HDGFL2, HDLBP, HEATR1, HK1, HNRNPA2B1, HNRNPA3, HNRNPF, HNRNPK, HNRNPM, HNRNPU, HSD17B4, HSP90AA1, HSP90AB1, HSP90B1, HSPA4, HSPA4L, HSPA5, HSPA9, HSPD1, HSPH1, HTATSF1, HYOU1, IARS1, IARS2, ICAM5, ILF3, IMMT, IPO5, IPO7, IQGAP1, IRS4, ITGAV, ITGB1, IWS1, JUP, KAT2A, KIF5B, KPNB1, KPRP, KRI1, KRT6B, KTN1, LAMP1, LARS1, LDHA, LDHB, LMNA, LMNB1, LMNB2, LONP1, LRPPRC, LRRFIP1, LYZ, MAP4, MATR3, MCAM, MCCC1, MCCC2, MCM2, MDH2, MOV10, MSH2, MTHFD1, MTHFD1L, MTREX, MYBBP1A, MYH10, MYH14, MYH9, MYO1B, MYO1C, MYO1D, MYO6, NASP, NAT10, NCAPG, NCCRP1, NCSTN, NES, NNT, NOL6, NOP2, NPM1, NT5DC2, NUCLEOLIN, NUMA1, NUP107, NUP133, NUP153, NUP155, NUP160, NUP205, NUP210, NUP98, P4HB, PARP1, PC, PDIA3, PDIA4, PDIA6, PDS5A, PDS5B, PELP1, PEX19, PFAS, PITRM1, PKM, PKP1, PLEC, PNN, PODXL, POLR1A, POLR2A, POLR2B, POLRMT, PPP1R12A, PRDX1, PRDX4, PRKDC, PRPF40A, PRPF6, PRPF8, PRRC2A, PRRC2C, PSMD1, PTDSS2, PTGFRN, PTPN13, PWP2, RAD21, RAD50, RANBP2, RBM10, RBM15, RBM25, RPN1, RPN2, RPS3, RRBP1, S100A8, S100A9, SAFB, SAFB2, SART1, SBSN, SCAMP3, SCRIB, SDHA, SEC22B, SEC24C, SERPINB12, SERPINB4, SERPINH1, SF3A1, SF3B1, SF3B2, SF3B3, SFPQ, SGSH, SLC16A1, SLC1A5, SLC25A3, SLC25A6, SLC3A2, SMARCA4, SMARCA5, SMARCC2, SMC1A, SMC2, SMC3, SMC4, SND1, SNRNP200, SOD2, SON, SPTAN1, SPTBN1, SPTBN2, SRRM2, SRRT, STT3A, SUGP2, SUPT16H, SUPT6H, SURF6, SYMPK, TBCD, TCERG1, TCOF1, TFRC, TGM1, TGM3, THRAP3, TLN1, TOP2A, TOP2B, TPR, TRAP1, TRIM28, TUFM, U2SURP, UBA1, UBA6, UBAP2L, UGGT1, UPF1, URB1, USO1, USP10, USP5, USP7, USP9X, VARS1, VCL, VCP, VIM, VTI1B, WDR3, WDR36, WDR6, XPO1, XPO5, XRCC5, ZFR, ZZEF1
